Gene lists read by software from the paper's tables and supplementary files (Rummagene). Names were converted to human gene symbols, whatever the organism studied; row order is not kept.

Genes (6): MXD1, TCF4, CD2AP, ALCAM, NR3C1, EBF1
Column: srep20263.nxml--ceRNA_1
Caption: points following JEV infection, showing implications of having potential competing endogenous RNA (ceRNA) function252627. **Table 1**  Predicted ceRNA pairs associated with innate immune response in JEV infected microglia cellsEBF1MXD1TCF4XIAPCD2APNR3C1UBE2H

Genes (7): TCF4, XIAP, CD2AP, NR3C1, EBF1, MXD1, UBE2H
Column: srep20263.nxml--ceRNA_2

Paper: PMC4738309
